Paper: PMC5738689
Source: Rummagene, which extracts columns of genes from supplementary tables. Genes are given as human symbols even where the study used another organism, and not in the table's order.

Column: ol-15-01-0011.nxml--Gene
Caption: supplemented with genes of lower methylation rate such as RARβ2, or APC (10,90,91). The **Table I**  The table shows the different types of genes whose expression is controlled through epigenetic methylation of their promoter DNA. All the genes shown in the table are hypermethylated which leads to reduced gene expression. The genes belong to apoptosis, cell adhesion, cell growth, cell cycle pathways. The table also shows that hypermethylation of these genes is important for the development of cervical cancer and progression to the malignant, invasive cancer. Some of these genes could be used as a biomarker for cervical cancer prognosisMGMTRARβ2RASSF1Ap16INK4a, FHIT, CDKCADM1PRDM14 (PRD1-BF1 and RIZ), DcR1, DcR2, DAPK1, p73, p53APC, E-cadherinSYKCDH1, TSLC1, CXCR4ADCYAP1ZNF582TIMP2/TIMP3ER1
Genes (7): ADCYAP1, CADM1, MGMT, MIER1, RASSF1, SYK, ZNF582
